Source: Rummagene, which extracts columns of genes from supplementary tables. Genes are given as human symbols even where the study used another organism, and not in the table's order.

Genes (16): SGK2, CDK2, CDK5, AKT3, VRK2, CDK7, SGK3, CDK8, SGK1, CDK16, AKT2, PKD2, PKD1, CDK20, CDK9, MAP2K6
Column: Table15.xlsx-Kinase_activity_score-Kinase

Genes (279): PKN3, PDK2, SRPK3, MAST4, GSK3A, SLK, NEK8, NLK, LCK, PIM1, CAMK2G, RAF1, BMPR1B, MAP3K6, NEK5, STK24, CDK9, RSKR, KSR1, RPS6KA3, PRKG2, PRKDC, STK32B, MAP3K11, STK33, PIM2, NRK, DYRK4, ACTR2, PTK2B, MAPK7, CLK3, IRAK1, PRKCB, FGFR2, DAPK2, CLK2, CDK6, CAMKK2, MAP3K3, WNK2, PRKCG, ERBB3, CAMK2D, LRRK2, LRRK1, NTRK1, MAP3K13, EPHA10, PIM3, WNK1, MAPK8, FLT1, ATM, VRK3, MST1R, STK11, CHEK2, INSRR, AKT3, CDK8, GRK2, PTK2, MTOR, PAK6, RPS6KA5, EGFR, MARK2, SIK3, DYRK1A, ABL1, FES, IRAK4, ILK, CILK1, SRPK2, PKD2, EPHA1, BTK, JAK1, PAK4, CDK16, CAMKV, CDK15, CSNK2A2, PRKD1, DCLK2, TBK1, MAP3K21, PSKH1, MAPK1, ROCK2, STK32C, CDK5, AMHR2, PLK4, DCLK1, GRK3, ACVR1, WNK3, STK3, FGFR1, ZAP70, STK32A, ITK, CHUK, TAOK2, FYN, NEK9, PRKCA, HIPK4, PRKX, MAP3K2, MOK, JAK3, MARK1, MARK4, PKN1, PAK5, NUAK2, MAPK15, SGK3, CDK11A, TRIO, MYO3A, NEK10, NEK3, PRKCE, WNK4, AURKA, CIT, HIPK1, BMPR2, STK17B, PAK2, CDKL1, MAP2K6, NTRK3, RIPK1, MKNK2, PDK1, STK26, KSR2, DYRK1B, STRADB, CDKL4, ALK, MAP2K1, CASK, EIF2AK3, CDK12, CSF1R, ACVR1B, CDK10, ABL2, MST1, SGK2, SGK1, NEK11, NUAK1, EIF2AK2, MAPKAPK2, PRKACA, PLK2, PHKG1, CDK20, ULK1, AKT2, PTK6, EPHB1, PRKCD, FGFR4, CDK14, MAPKAPK3, DYRK2, NEK7, JAK2, TSSK6, STK38L, IGF1R, KDR, CAMK1D, DYRK3, PKD1, MAP3K5, RET, MAK, MET, CAMK4, PAK1, CDKL2, NTRK2, NIM1K, IRAK3, GSK3B, SPEG, TGFBR1, DAPK3, DCLK3, TTBK1, SIK2, LATS1, ERBB2, MAP3K20, CDK2, CDK4, MAST1, INSR, HIPK2, CDC42BPG, RIPK3, ROCK1, CAMK1G, LTK, MAP3K10, BRSK2, CHEK1, PDGFRA, MAPK10, MAPK3, GCK, PRKACB, CAMK2A, GRK6, TSSK3, CDK18, BRAF, CDKL5, MAP2K7, FLT4, MAP3K1, MAP3K7, NEK6, CLK4, RPS6KL1, PLK1, BMPR1A, CDK17, GRK1, LYN, AKT1, PLK5, CDK7, IRAK2, RPS6KA1, MAP3K9, PASK, MAP4K5, ATR, SRPK1, CDK1, ARAF, MAP4K1, GRK5, MAP2K5, MAP2K4, VRK2, MAP2K3, MAPKAPK5, DAPK1, MAPK9, TSSK4, OSR1, FER, SYK, OBSCN, EPHB6, LATS2, PDGFRB, BRSK1, RPS6KC1, HCK, FRK, CSNK2A1, SMG1, PRKG1, MAST3, STRADA, EPHA5
Column: Table15.xlsx-KSEA_result-NAME

Paper: PMC13558019
